Paper: PMC8987114
Gene lists read by software from the paper's tables and supplementary files (Rummagene). Names were converted to human gene symbols, whatever the organism studied; row order is not kept.

Column: fgene-13-876514.nxml--Molecule_X
Caption: pairs between sepsis and healthy tissues from blue and darkred modules were shown in **Table 1**  Top ten significant differentially correlated gene pairs from blue and darkred modules between healthy and sepsis tissuesFAM20AGOLGA1WDR37FBXW2ATP11BSDHCPAG1MAP2K6AGTPBP1C14orf159BTN3A1OSCARCA4TRMT6UBE2HCKAP4CMTM4IL10
Genes (9): SVIP TMEM35B TRMT6 TSPO ZDHHC19 ZDHHC3 ZNF282 ZNF366 ZNF609

Column: fgene-13-876514.nxml--Molecule_Y
Genes (18): AGTPBP1 ATP11B BTN3A1 CA4 CKAP4 CMTM4 DGLUCY FAM20A FBXW2 GOLGA1 IL10 MAP2K6 OSCAR PAG1 SDHC TRMT6 UBE2H WDR37

Column: Table2.XLS-blue_module-molecule_X
Caption: Click here for additional data file
Genes (39): TMEM35B ZKSCAN8 ZMIZ2 ZMYM1 ZMYND11 ZNF10 ZNF248 ZNF282 ZNF32 ZNF326 ZNF366 ZNF382 ZNF416 ZNF438 ZNF443 ZNF483 ZNF512 ZNF544 ZNF548 ZNF550 ZNF551 ZNF562 ZNF573 ZNF589 ZNF608 ZNF609 ZNF625 ZNF644 ZNF76 ZNF792 ZNF800 ZNF827 ZNF831 ZNF84 ZNF846 ZNF850 ZNF888 ZNHIT6 ZW10

Column: Table2.XLS-blue_module-molecule_Y
Caption: Click here for additional data file
Genes (102): ABTB3 ACSL3 AGFG1 AGMAT AGTPBP1 ALCAM ANKRD34B ANKS1A APH1B ARHGAP24 ATP11B ATP8B4 BMF CA13 CD44 CDADC1 CNIH4 CSGALNACT2 DTYMK EML4 EPHA4 ERLIN1 EXOG FAM20A FAM217B FBXW2 FCER1G GALNT2 GBE1 GCLM GOLGA1 GOLGA7 GSTO1 GYG1 HIF1A HS3ST3B1 IDI1 IL18R1 ITGAM KCMF1 LIPM LRRC8C LRRFIP2 MAP2K6 MAP3K8 MCTP2 MEF2A MFAP3 MICAL1 MIDEAS MMADHC MSL3 MYBL1 MYL12A NAA38 NAA40 NEO1 NMT2 NSMF PAG1 PATZ1 PCOLCE2 PCYT1A PDSS1 PECR PGM2 PGM2L1 PHACTR2 PIEZO1 PIK3AP1 PLAC8 PPIP5K1 PPP1CB PSTPIP2 PTPRCAP PXK QTMAN RAB27A RABGEF1 RAD23B RBMS1 RIOX2 RNF146 RNGTT RPGRIP1L RSBN1 SAMSN1 SDHC SERPINB1 SH2D2A SLC16A10 SLC2A3 SLCO4C1 SORT1 SQOR TMEM260 TMLHE TRPS1 UGCG WDR37 WDR70 ZDHHC20

Column: Table2.XLS-darkred_module-molecule_X
Caption: Click here for additional data file
Genes (13): MMP9 PGAP6 PPM1M QSOX1 SLC51A SVIP TADA3 TP53I3 TRMT6 TSPO UBE2H ZDHHC19 ZDHHC3

Column: Table2.XLS-darkred_module-molecule_Y
Caption: Click here for additional data file
Genes (30): ANAPC15 BTN3A1 CA4 CAPG CKAP4 CMTM4 DGLUCY DNASE1L1 EXOSC4 GADD45A GRPEL1 HPR IL10 ISG20 LCN2 LTB MMP9 OSCAR PGLYRP1 RETN RFLNB S100P SLC51A SVIP TP53I11 TP53I3 TRMT6 TSPO UBE2H ZDHHC19
